Paper: PMC9234463
Source: Rummagene, which extracts columns of genes from supplementary tables. Genes are given as human symbols even where the study used another organism, and not in the table's order.

Column: Table1.DOCX-0-Gene_name
Caption: Click here for additional data file
Genes (256): ABCB8, ACAD10, ACSS2, ACTBL2, ADAM8, ADGRG3, ADH5, AKAP11, AKAP19, AKR1B10, ALAD, ALOX5AP, ALPL, ANKMY2, ANXA1, AOAH, APMAP, APOB, ARFGEF2, ARHGAP17, ARHGAP21, ARHGEF6, ARPC5L, ASAP1, ASAP2, ASMTL, ASPN, ATM, ATN1, ATP8B1, ATXN3, B3GLCT, BIN2, BPI, BST1, BTD, BTF3, C19orf25, C1GALT1, C2, C4BPA, C5AR1, C8orf33, CAMK1, CAPN2, CASKIN2, CCDC85C, CCDC88B, CCL21, CDC50A, CEACAM7, CEMIP, CINP, CLIP1, CLYBL, CNRIP1, COL15A1, COQ5, CORO2B, COXFA4L3, CR1, CUX1, CWC15, CYBB, DHRS9, DHX32, DLG3, DNAJB9, DOK3, DTX3L, DYNLT3, DYSF, EEA1, EIF2AK2, EIF3D, ELP5, F2, F8A1, FA2H, FBLN5, FBXL15, FCGR1A, FCGR2A, FCN1, FEN1, FGA, FGB, FGG, FNDC3A, FOLR2, FUCA1, FUCA2, GDE1, GEMIN6, GGPS1, GLB1, GLTP, GNE, GOPC, GPRIN3, GUSB, GZMB, GZMH, HCK, HK3, HLA-F, HSPA4L, ICAM3, IRF7, ISCA2, ISYNA1, ITGAM, ITGB2, ITLN1, JAGN1, LAMB3, LARP4, LCP2, LIMK2, LPCAT2, LRATD1, LRRC25, LTB4R, MAFF, MAP7, MASP1, MBL2, MCEMP1, MDK, MFSD6, MIA3, MKI67, MMP25, MMP8, MNDA, MPO, MRPL18, MRPS16, MST1, MTHFD2, MTOR, MYO1A, NADK, NAT1, NBEAL2, NCALD, NCF2, NCOR1, NDUFB1, NDUFB5, NDUFS3, NDUFV2, NFATC2IP, NOP58, NRP2, NUDT8, OTUD4, P2RY13, PABPN1, PADI4, PALM, PAPSS2, PDCD4, PDGFRB, PEA15, PHAF1, PICK1, PIEZO1, PIP4K2C, PLAT, PLCL2, PLG, PLS1, PLSCR1, POFUT1, POFUT4, POMP, PPP1CA, PPP1R21, PPTC7, PRAM1, PRKACB, PSTPIP2, PTGS2, PTPN12, RAB11FIP5, RABL2B, RAC2, RAD9A, RBM42, RCCD1, RETSAT, RGS10, RGS14, RGS19, RINT1, RIOK3, RNASE4, RNF149, RRAGA, RRP9, RTCA, S100A14, SAP30BP, SARDH, SDHD, SDS, SECTM1, SEPTIN2, SGK2, SGTB, SIPA1L1, SLC44A4, SMARCD2, SMC3, SMCR8, SORT1, SOX9, SPAG1, SPART, SPN, SRGN, SRP14, STAT5A, STAT6, STEAP4, STK24, STK4, STOM, SULT1A1, SULT1A3, TACC1, TACC3, TCIRG1, TKT, TMC6, TMEM160, TNFAIP6, TNIP2, TRIP13, TRIP6, TRMT112, TRPA1, TSPAN14, TUBGCP6, UBE3C, UBR2, UPF3B, USP9X, VILL, VPS13A, VSIR, WDR47, WRNIP1, ZC3H13, ZFYVE26
